Source: Rummagene, which extracts columns of genes from supplementary tables. Genes are given as human symbols even where the study used another organism, and not in the table's order.

Genes (13): GSTP1, GSTM1, GPX1, GPX4, GPX3, SOD3, SOD1, NOS3, MGST3, GSTT1, SOD2, NOS2, CAT
Column: dmso-14-1385.nxml--Gene_SNP

Paper: PMC8006960
